Paper: PMC4028079 (part 3 of 4)
Source: Rummagene, which extracts columns of genes from supplementary tables. Genes are given as human symbols even where the study used another organism, and not in the table's order.

Column: 12864_2013_7037_MOESM8_ESM.xlsx-Final_overlap-GWL
Caption: led us to the identification of 59 putative target genes from the overlap of 152**8**  Additional file 8: Final list of PD genes from three data sets and final list of 59 candidate overlapping genes. The file contains the list of genes from three datasets, final overlapping 59 candidate genes. (XLSX 319 KB)
Genes (1524): AAK1, AAMP, ABCA1, ABCA12, ABCA2, ABCB6, ABI2, ABL1, ABLIM3, ABO, ACADL, ACADM, ACMSD, ACOT11, ACSL6, ACTG2, ACTL7A, ACTL7B, ACTR1B, ACTR3, ACVR2A, ADAM19, ADAM23, ADAMTS13, ADAMTS19, ADAMTS2, ADD2, ADGRB2, ADGRL2, ADGRL4, ADPRS, ADRA1B, ADRA2B, ADRB2, ADSS1, AFAP1L1, AFF3, AFF4, AGO1, AGO3, AGO4, AGPAT2, AGPAT5, AGPS, AIF1L, AK1, AK2, AK5, AK7, AK8, AKNA, AKR1A1, AKT1, ALAD, ALDH7A1, ALDOB, ALG6, ALMS1, ALS2, AMBP, AMMECR1L, ANAPC1, ANAPC2, ANGPT2, ANGPTL2, ANGPTL3, ANKHD1, ANKHD1-EIF4EBP3, ANKRD23, ANKRD39, ANKZF1, ANTXR1, ANXA4, ANXA6, AOX1, AP3S1, APBB3, APC, ARAP3, ARHGAP15, ARHGAP25, ARHGAP26, ARHGEF10, ARHGEF4, ARID5A, ARPC2, ARPC5L, ARSI, ARTN, ASAH1, ASB17, ASB2, ASB6, ASIC4, ASNSD1, ASPG, ASS1, ASTL, ASTN2, ATF2, ATG12, ATIC, ATOH8, ATOX1, ATP5IF1, ATP5MC3, ATP6V0B, ATP6V0E1, ATP6V1B1, ATP6V1G1, ATPAF1, ATXN3, AUP1, B4GALT2, B4GALT7, BAAT, BAG5, BARD1, BARHL1, BBS5, BCL11B, BCL2L11, BCS1L, BDKRB1, BDKRB2, BEGAIN, BEND5, BHLHE40, BIN1, BLK, BMP10, BMP8A, BMP8B, BMPR2, BNIP1, BOLA3, BOLL, BRD3, BRD8, BRF1, BRINP1, BSND, BSPRY, BTBD7, BTF3L4, BUB1, BZW1, C1QTNF2, C5, C8A, C8B, C8G, CACHD1, CACNA1B, CALCRL, CALM1, CAMK2A, CAMK4, CAMLG, CANX, CAP1, CAPG, CARD9, CARF, CASP10, CASP8, CATSPER3, CATSPERT, CAVIN2, CCDC112, CCDC17, CCDC183, CCDC24, CCNG1, CCNK, CCNT2, CCT7, CD14, CD207, CD28, CD74, CD8A, CD8B, CDC20, CDC23, CDC25C, CDC26, CDC42BPB, CDC42SE2, CDCA4, CDCA7, CDCA8, CDHR2, CDK15, CDK5R2, CDK5RAP2, CDK9, CDKL3, CDKN2C, CDO1, CDX1, CEL, CFAP57, CFC1, CFLAR, CHD1, CHGA, CHMP3, CHN1, CHPF, CHRNA1, CHST10, CHSY3, CIAO1, CINP, CIRSR, CITED4, CIZ1, CKB, CLASP1, CLDN19, CLDN23, CLEC4F, CLIC3, CLINT1, CLK1, CLK4, CLMN, CLN8, CLSPN, CLTB, CMKLR2, CMPK1, CNGA3, CNNM3, CNNM4, CNOT11, CNOT6, CNOT7, CNOT8, CNOT9, CNTRL, COA8, COL16A1, COL23A1, COL27A1, COL3A1, COL5A1, COL5A2, COL8A2, COL9A2, COMMD10, COQ10B, COQ4, COX5B, COX8C, CPEB4, CPLX2, CPS1, CPSF2, CPT2, CRAT, CRB2, CREB1, CREBRF, CRIP1, CRIP2, CRYBA2, CRYGA, CRYGB, CRYGC, CRYGD, CRYZ, CSF1R, CSF2, CSF3R, CSMD1, CSNK1A1, CSNK1G3, CTBS, CTDSP1, CTH, CTLA4, CTNNA1, CTNNA2, CTNNAL1, CTPS1, CTSB, CWC22, CXCL14, CXCR1, CXCR2, CXCR4, CXXC5, CYBRD1, CYFIP2, CYLC2, CYP20A1, CYP26B1, CYP27A1, CYP27C1, CYP2J2, CYP46A1, CYP4A11, CYP4A22, CYP4B1, CYP4X1, CYP4Z1, CYSTM1, DAB1, DAB2IP, DARS1, DBH, DBI, DBN1, DCP2, DCTN1, DCTN4, DDX18, DDX24, DDX41, DDX46, DEFA1, DEFA3, DEFA4, DEFA5, DEFA6, DEFB1, DEFB103A, DEFB104A, DEFB4A, DEGS2, DES, DGUOK, DHCR24, DIAPH1, DICER1, DIRAS3, DLC1, DLGAP2, DLGAP3, DLK1, DLX1, DLX2, DMAP1, DMBX1, DMRTA2, DMRTB1, DMXL1, DNAH7, DNAJB2, DNAJB4, DNAJC10, DNAJC18, DNAJC25, DNAJC25-GNG10, DNAJC6, DNAJC8, DNALI1, DNASE2B, DND1, DNM1, DNPEP, DOCK2, DOCK7, DOK1, DOK3, DOLPP1, DPH2, DPH7, DPM2, DPP7, DPYSL3, DQX1, DRD1, DUSP1, DUSP11, DUSP19, DUSP2, DYNC1H1, DYNC1I2, DYNLT5, DYSF, EBF1, EBNA1BP2, ECHDC2, ECPAS, EDAR, EDF1, EDN2, EEF1B2, EFNA5, EGFL7, EGR1, EGR4, EHMT1, EIF2AK3, EIF2B3, EIF3I, EIF4EBP3, EIF5, EIF5B, ELAVL4, ELOVL1, ELP1, EML1, EMX1, EN1, ENDOG, ENG, ENTPD2, ENTPD8, ENTR1, EPB41, EPB41L4A, EPB41L4B, EPB41L5, EPHA10, EPS15, ERBB4, ERCC3, ERGIC1, ERI1, ERI3, ERMAP, ETF1, EVA1A, EVL, EXD3, EXOC6B, EXOSC2, EYA3, F12, FAAH, FABP1, FABP3, FABP6, FAF1, FAF2, FAHD2A, FAHD2B, FAM13B, FAM153A, FAM178B, FAM193B, FAM53C, FASTKD2, FAT2, FAXDC2, FBLL1, FBLN5, FBN2, FBXO25, FBXO38, FBXO41, FBXW11, FBXW2, FBXW5, FCHSD1, FCN1, FCN2, FDFT1, FER, FEV, FGF1, FGF18, FGF20, FGFR4, FGGY, FGL1, FHL2, FHL3, FIGLA, FKBP7, FKTN, FLACC1, FLT4, FN1, FNBP1, FNDC5, FNIP1, FOXD2, FOXD3, FOXD4L1, FOXE3, FOXI1, FOXJ3, FPGS, FPGT, FRZB, FSIP2, FTMT, FUBP1, FUT7, FZD5, FZD7, G3BP1, GABRA1, GABRA6, GABRB2, GABRG2, GABRP, GAD1, GADD45A, GALNT10, GAPVD1, GATA4, GBGT1, GCC2, GCFC2, GDF9, GEMIN5, GFI1B, GFPT1, GFPT2, GFRA3, GGCX, GIN1, GIPC2, GJA4, GJA9, GJB3, GJB4, GJB5, GKN1, GKN2, GLE1, GLI2, GLIS1, GLRA1, GLRX5, GLS, GM2A, GMCL1, GMEB1, GMPPA, GNG10, GNG12, GNG5, GNL2, GNLY, GNPDA1, GOLGA1, GOLGA2, GOLGA5, GORASP2, GPBAR1, GPBP1L1, GPR107, GPR132, GPR148, GPR151, GPR17, GPR21, GPR39, GPR45, GPR68, GPSM1, GPX7, GRIA1, GRIK3, GRIN1, GRIN3A, GRK6, GRM6, GRPEL2, GSC, GSKIP, GSN, GTF3C3, GTF3C4, GTF3C5, GUCA2A, GUCA2B, GULP1, GYPC, HAND1, HARS1, HARS2, HAT1, HAVCR1, HAVCR2, HBEGF, HCRTR1, HDAC1, HDAC3, HDHD3, HECW2, HEYL, HHIPL1, HIBCH, HINT1, HIVEP3, HK2, HK3, HMMR, HNMT, HNRNPA0, HNRNPA3, HNRNPAB, HNRNPH1, HOOK1, HOXD1, HOXD10, HOXD11, HOXD12, HOXD13, HOXD3, HOXD4, HOXD8, HOXD9, HPCA, HPCAL4, HPDL, HRH2, HS6ST1, HSD17B4, HSDL2, HSP90AA1, HSPA4, HSPA5, HSPA9, HSPD1, HSPE1, HTR4, HYI, ICOS, IDH1, IFI27, IFI27L1, IFI44, IFI44L, IFT25, IGFBP2, IGFBP5, IHH, IK, IKZF2, IL12B, IL12RB2, IL13, IL17B, IL18R1, IL18RAP, IL1A, IL1B, IL1R1, IL1R2, IL1RN, IL23R, IL3, IL33R, IL36A, IL36B, IL36G, IL36R, IL36RN, IL37, IL38, IL4, IL5, IL9, IMMT, IMP4, INHA, INHBB, INO80B, INPP1, INPP4A, INPP5E, INSIG2, INSL5, IPO13, IRF1, ITGA4, ITGA6, ITGAV, ITGB3BP, ITK, ITPK1, ITPRID2, IWS1, JADE2, JAG2, JAK1, JAKMIP2, JUN, KCMF1, KCNIP1, KCNIP3, KCNMB1, KCNN2, KCNQ4, KCNT1, KDM3A, KDM3B, KDM4A, KHDRBS1, KIF12, KIF20A, KIF2C, KIF3A, KLC1, KLF4, KLF7, KLHL3, KLHL41, KPNA6, KTI12, KYAT1, KYNU, LAMC3, LANCL1, LAPTM5, LARP1, LARS1, LCK, LCN1, LCN12, LCN2, LCN6, LCN9, LCP2, LCT, LEAP2, LECT2, LEPR, LEPROT, LGMN, LHX2, LHX3, LHX6, LIMS1, LIMS2, LIPT1, LMAN2, LMAN2L, LMNB1, LMX1B, LNPK, LOX, LOXL3, LPAR1, LRP1B, LRP8, LRRC41, LRRC7, LRSAM1, LSM10, LSM11, LTC4S, LURAP1, M1AP, MACF1, MACROH2A1, MAGOH, MAL, MALL, MAML1, MAN1B1, MAN2A1, MAP2, MAP3K2, MAP4K4, MAPK9, MAPKAP1, MARCHF3, MARCHF4, MARCKSL1, MARCO, MARK3, MARS2, MAST2, MAT2A, MAT2B, MATN1, MATR3, MCC, MCEE, MCM6, MCPH1, MEAF6, MECR, MED18, MED22, MED27, MED7, MED8, MEGF10, MERTK, METAP1D, METTL21A, METTL5, MFAP3, MFHAS1, MGAT1, MGAT4A, MGAT4B, MGAT5, MICU3, MIER1, MITD1, MKNK1, MOAP1, MOB1A, MOB4, MOGS, MOK, MORN5, MPHOSPH10, MPL, MRPL19, MRPL22, MRPL30, MRPL37, MRPL41, MRPS15, MRPS2, MRPS9, MRRF, MSH4, MSR1, MSRA, MSTN, MSX2, MTA1, MTF1, MTHFD2, MTMR7, MTMR9, MTUS1, MTX2, MUSK, MUTYH, MXD1, MXD3, MYCBP, MYCL, MYL1, MYO1B, MYO3B, MYOM2, MYOT, MYOZ3, MZB1, MZT2B, N4BP3, NAB1, NABP1, NAGK, NASP, NAT1, NAT2, NAT8, NCAPH, NCDN, NCK2, NCKAP1, NCS1, NDFIP1, NDOR1, NDUFA2, NDUFA8, NDUFB1, NDUFB3, NDUFS1, NDUFS5, NEGR1, NEIL2, NEK6, NELFB, NEUROD1, NEUROG1, NEXN, NFE2L2, NFIA, NFU1, NFYC, NHP2, NIF3L1, NIFK, NIPSNAP3A, NIPSNAP3B, NKX2-5, NME5, NMS, NMUR2, NOTCH1, NOXA1, NPAS2, NPDC1, NPHP1, NPM1, NR3C1, NR5A1, NR6A1, NRDC, NRDE2, NREP, NRG2, NRP2, NSD1, NSMF, NSUN4, NT5C1A, NTMT1, NTNG2, NUDCD2, NUDT12, NUDT14, NUP188, NUP214, NUP35, NXPH2, OBP2A, OBP2B, ODF2, OLA1, OLFM1, OMA1, OPRD1, OR1J2, ORC1, ORC2, ORC4, ORM1, ORM2, ORMDL1, OSBPL6, OSBPL9, OSCP1, OSGEPL1, OTUB2, OXCT2, P3H1, P4HA2, PABPC4, PACS2, PAEP, PAIP2, PALM2AKAP2, PAM, PANK3, PAPOLA, PAPPA, PARD3B, PARS2, PATJ, PAX8, PBX3, PCBD2, PCBP1, PCDH1, PCDH12, PCDHA4, PCDHA6, PCDHB5, PCDHB9, PCDHGA8, PCGF1, PCM1, PCSK9, PCYOX1, PDCL, PDE11A, PDE1A, PDE4B, PDE6A, PDGFRB, PDGFRL, PDK1, PDLIM4, PDLIM7, PDZK1IP1, PECR, PEF1, PFDN1, PFN3, PGAP1, PGGT1B, PGM1, PHAX, PHC2, PHF19, PHOSPHO2, PHPT1, PHYKPL, PIGK, PIK3R3, PIKFYVE, PINX1, PIP5KL1, PITX1, PJA2, PKD2L2, PKN3, PLCD4, PLCL1, PLEKHA3, PLEKHB2, PLGLB1, PLK3, PLPP3, PMPCA, PMS1, PNKD, PNPLA7, PODN, POLE3, POLE4, POLR1A, POLR1B, POLR2D, POMGNT1, POMT1, POU3F1, POU3F3, POU4F3, PPARGC1B, PPCS, PPIC, PPIE, PPIG, PPIH, PPIL3, PPP1R13B, PPP1R1C, PPP1R26, PPP1R3B, PPP1R8, PPP2CA, PPP2R2B, PPP2R5C, PPP3R2, PPP4R3A, PPP6C, PPT1, PRADC1, PRDM12, PRDX1, PRELID1, PRIMA1, PRKAA2, PRKACB, PRKAG3, PRKRA, PROC, PROKR1, PROP1, PRPF38A, PRPF4, PRR7, PRRX2, PSD2, PSD3, PSMB2, PSMB7, PSMD5, PTAFR, PTBP3, PTCD3, PTCH2, PTGDS, PTGER3, PTGES, PTGES2, PTGFR, PTGR1, PTGS1, PTH2R, PTP4A2, PTPA, PTPN18, PTPN3, PTPN4, PTPRF, PTPRN, PTPRU, PTRH1, PTTG1, PUM1, PURA, QRFP, QSOX2, QTMAN, R3HDM1, RAB11FIP5, RAB14, RAB24, RAB3B, RAB3GAP1, RABEPK, RABGAP1, RABGGTB, RABL6, RACK1, RAD23B, RAD50, RAD54L, RALB, RALGDS, RALGPS1, RANBP2, RAPGEF1, RAPGEF4, RAPGEF6, RAPH1, RARS1, RBBP4, RBM22, RBM45, RCC1, RCOR1, REEP2, REG1A, REG1B, REG3A, REG3G, RETREG2, REV1, REXO4, RGPD5, RGS14, RGS3, RHBDL2, RIMS3, RIN3, RLF, RMND5A, RMND5B, RNF103, RNF11, RNF130, RNF14, RNF183, RNF20, RNF208, RNF220, RNF25, ROR1, RP1L1, RPA2, RPE, RPE65, RPF1, RPIA, RPL12, RPL26L1, RPL31, RPL35, RPL37A, RPL7A, RPS14, RPS6KA5, RPS8, RRAGC, RTKN, RUFY1, RXRA, SAP130, SAP30L, SAR1B, SARDH, SATB2, SCGB3A1, SCGB3A2, SCMH1, SCP2, SCRN3, SCTR, SDC3, SEC16A, SEC24A, SEMA4C, SEMA4F, SEMA6A, SEPTIN10, SEPTIN8, SERBP1, SERPINA1, SERPINA10, SERPINA12, SERPINA3, SERPINA4, SERPINA5, SERPINA6, SERPINA9, SESN2, SESTD1, SET, SETD3, SETX, SF3A3, SF3B1, SFPQ, SFT2D3, SFTPB, SFXN1, SFXN5, SGCD, SGCZ, SGO2, SH2D3C, SH3GLB2, SH3TC2, SIL1, SIVA1, SKP1, SLC11A1, SLC12A2, SLC1A7, SLC20A1, SLC22A4, SLC22A5, SLC23A1, SLC24A4, SLC25A12, SLC25A2, SLC25A25, SLC25A29, SLC25A46, SLC26A2, SLC27A4, SLC27A6, SLC2A1, SLC2A6, SLC2A8, SLC31A1, SLC31A2, SLC34A1, SLC34A3, SLC35D1, SLC35F5, SLC35G5, SLC36A1, SLC36A2, SLC36A3, SLC39A10, SLC40A1, SLC44A1, SLC44A5, SLC46A2, SLC4A3, SLC4A5, SLC4A9, SLC5A7, SLC6A7, SLC6A9, SLC7A2, SLC9A2, SLC9A4, SLCO4C1, SLIT3, SLU7, SMAD5, SMARCAL1, SMC2, SMPD4, SMYD1, SMYD5, SNAPC4, SNCB, SNIP1, SNRNP200, SNRNP40, SNRPG, SNX2, SNX24, SOX30, SOX7, SP3, SPAG16, SPARC, SPATA1, SPATA6, SPDL1, SPINK1, SPINK5, SPINK7, SPMIP9, SPOCK1, SPR, SPRY4, SPTAN1, SQSTM1, SRFBP1, SRP19, SRSF11, SRSF4, SSB, SSBP3, SSNA1, ST3GAL3, ST3GAL5, ST6GAL2, ST6GALNAC3, ST6GALNAC4, ST6GALNAC5, ST6GALNAC6, ST8SIA4, STAMBP, STARD4, STARD7, STAT1, STAT4, STC2, STEAP3, STIL, STK10, STK11IP, STK16, STK17B, STK36, STOM, STRADB, STRBP, STXBP1, SUCLG1, SULT1C2, SULT1C4, SUMO1, SURF1, SURF2, SURF4, SURF6, SYNC, SYNPO, TACR1, TACSTD2, TAF12, TAF7, TAL1, TAL2, TBC1D8, TCERG1, TCF7, TCF7L1, TCL1A, TCL1B, TCOF1, TDRP, TEKT2, TEKT4, TENM2, TESK2, TEX261, TFCP2L1, TFPI, TGFA, TGFBI, TGFBRAP1, TGOLN2, THG1L, THNSL2, THOC3, THRAP3, TIA1, TICAM2, TIE1, TIMCC, TIMD4, TINAGL1, TLK1, TLR4, TLX2, TLX3, TM2D1, TMBIM1, TMCO6, TMED7, TMED9, TMEFF2, TMEM245, TMEM37, TMEM39B, TMSB10, TNC, TNFAIP2, TNFAIP8, TNFSF15, TNFSF8, TNIP1, TNKS, TNNI3K, TNP1, TNS1, TOE1, TOR1A, TOR1B, TPRKB, TPRN, TRAF1, TRAF2, TRAF3, TRAK2, TRAPPC3, TRIM32, TRIM36, TRIM41, TRIM7, TRIP11, TRIT1, TRMT61A, TRPC7, TRUB2, TSC1, TSGA10, TSLIG1, TSLP, TSN, TSPAN1, TSSK1B, TSSK3, TTC1, TTC4, TTF1, TTL, TTLL4, TTLL7, TTN, TUBA3D, TUBA4A, TUBB4B, TUSC3, TUT4, TXLNA, TXN, TXNDC12, TXNDC9, TYW3, UBAC1, UBE2B, UBE2D2, UBE2E3, UBLCP1, UBR3, UBR7, UBXN4, UCK1, UGCG, UGGT1, UIMC1, UNC50, UNC5A, UQCRH, UQCRQ, URM1, UROD, USP1, USP20, USP24, USP33, USP39, UTP11, UXS1, VAMP5, VAMP8, VAV2, VAX2, VDAC1, VIL1, VPS37A, VRK1, WARS1, WBP1, WDR12, WDR20, WDR25, WDR33, WDR36, WDR5, WHRN, WIPF1, WNT10A, WNT6, WNT8A, WWC1, XRCC3, XRCC5, YARS1, YBX1, YIPF1, YIPF5, YRDC, YTHDC2, YTHDF2, YY1, ZAP70, ZBTB43, ZBTB6, ZBTB8A, ZC3H12A, ZC3H15, ZCCHC10, ZCCHC17, ZDHHC2, ZEB2, ZER1, ZFAND2B, ZFP37, ZFYVE9, ZMAT2, ZMPSTE24, ZMYM1, ZMYM4, ZMYM6, ZMYND19, ZNF142, ZNF189, ZNF2, ZNF346, ZNF354A, ZNF354C, ZNF362, ZNF385B, ZNF608, ZNF638, ZNF79, ZNF804A, ZNG1B, ZRANB2, ZSCAN20, ZSWIM2, ZZZ3

Column: 12864_2013_7037_MOESM8_ESM.xlsx-Final_overlap-GWAS-GWL
Genes (258): ABCA1, ABL1, ABO, ACTL7B, ADAMTS2, ADGRL2, ADGRL4, ADRB2, AFF3, AK5, ALG6, AMBP, ANGPT2, ANKHD1, ANTXR1, APC, ARAP3, ARHGEF10, ASB2, ASTN2, ATOH8, ATOX1, ATP6V0E1, ATP6V1G1, BBS5, BCL11B, BDKRB2, BEND5, BHLHE40, BLK, BMP8B, BRINP1, BSPRY, CAMK4, CCNG1, CD14, CD28, CDHR2, CDK5RAP2, CHSY3, CLMN, CNOT11, CPEB4, CPLX2, CPS1, CRB2, CREBRF, CSMD1, CSNK1A1, CTBS, CTLA4, CTNNA2, CXCR4, CYLC2, CYP26B1, CYSTM1, DAB1, DDX18, DEFA3, DGUOK, DHCR24, DIAPH1, DLC1, DLK1, DLX2, DMXL1, DOCK2, DRD1, DYNC1H1, DYSF, EBF1, EDAR, EDN2, EFNA5, EIF5B, EN1, ENG, ENTR1, EPB41L4B, ERBB4, ERI1, EVA1A, FBLN5, FBN2, FBXO38, FCHSD1, FGF18, FGF20, FGGY, FOXD2, FRZB, GABRB2, GCC2, GFI1B, GIPC2, GJB5, GLI2, GNPDA1, GPR107, GRIA1, HBEGF, HMMR, HNMT, HOXD11, HPCAL4, HRH2, HSD17B4, HSP90AA1, HSPA5, ICOS, IGFBP2, IL12RB2, IL1A, IL1B, IL38, IL9, INPP1, INPP4A, ITGA6, JAKMIP2, KCMF1, KCNIP1, KCNN2, KCNQ4, KDM3A, KIF3A, KLF4, LECT2, LHX6, LMNB1, LMX1B, LNPK, LPAR1, LRP1B, MAN2A1, MAP4K4, MAT2A, MAT2B, MATN1, MCC, MCPH1, MGAT5, MICU3, MOAP1, MSRA, MSX2, MYCL, MYO1B, MYO3B, MYOM2, NAT1, NAT2, NCK2, NCKAP1, NFIA, NMUR2, NPAS2, NRG2, NUDT12, NXPH2, PALM2AKAP2, PAPPA, PARD3B, PAX8, PBX3, PCDH1, PDE11A, PECR, PFDN1, PIGK, PINX1, PJA2, PLCL1, POU3F1, PPP1R3B, PPP2R5C, PRKAG3, PSD3, PTGES, PTPN18, PTPRU, PTTG1, PURA, RABEPK, RAD23B, RALB, RAPGEF4, RCC1, REG3G, REV1, ROR1, RPL26L1, RPS6KA5, RXRA, SATB2, SCTR, SERBP1, SERPINA3, SERPINA5, SERPINA6, SFXN1, SGCD, SGCZ, SGO2, SLC27A6, SLC36A1, SLC36A2, SLC46A2, SLC6A9, SLIT3, SMAD5, SMC2, SOX30, SPAG16, SPARC, SPATA1, SPINK1, ST3GAL5, ST6GALNAC5, ST8SIA4, STAT4, STC2, STK10, STRBP, SULT1C4, TACR1, TAF7, TBC1D8, TCERG1, TDRP, TENM2, TFCP2L1, TGFBI, TNC, TNFAIP8, TNP1, TOR1B, TRAF3, TRAK2, TRIM36, TRIP11, TRIT1, TTLL7, TUSC3, UBLCP1, UTP11, UXS1, VAMP5, VAMP8, WDR20, WDR33, WDR5, WIPF1, YIPF5, YTHDC2, ZC3H12A, ZDHHC2, ZNF608

Column: 12864_2013_7037_MOESM8_ESM.xlsx-Final_overlap-GWE-GWAS
Genes (490): ABAT, ABCA1, ABCA8, ACAT1, ACSL1, ACTN1, ACTN2, ACYP2, ADCY1, ADCY2, ADGRB3, ADGRL3, ADPGK, AFTPH, AGTPBP1, AK5, AKAP7, AKR1B1, ALDH1A1, AMPD2, ANGEL2, ANK2, ANKRD28, ANP32A, ANXA5, APBB2, APC, APP, ARHGEF3, ARL4C, ASB1, ASNS, ASPA, ASPH, ATOX1, ATP1B1, ATP2B4, ATP6V0D1, ATP6V0E1, ATP6V1E1, ATP6V1G1, AUTS2, AVL9, B3GAT1, BAG6, BCAS1, BCL10, BCL11A, BNIP3L, BRD2, BRINP1, BTBD3, C2CD2, CA12, CAB39, CACNG4, CALM2, CAMK2B, CAMTA1, CAP2, CAPZB, CAT, CCND1, CCND3, CD9, CDC27, CDC42BPA, CDH10, CDH11, CDK19, CERK, CERS6, CGGBP1, CHERP, CHL1, CHST1, CHSY1, CLASP2, CLCN3, CNOT1, CNR1, CNTNAP2, COBL, COMT, CRBN, CSNK1A1, CSNK2A1, CSPG5, CTNNA2, CTNND2, CUEDC2, CUL5, CXCR4, CXXC1, CYRIA, CYRIB, DCN, DDAH1, DDX1, DDX18, DGUOK, DHCR24, DHX9, DLC1, DLG1, DMXL1, DNAJA1, DNAJB9, DNM3, DNTTIP2, DOCK10, DOCK4, DOK5, DPP6, DROSHA, DYNC1H1, DYNC1I1, DYSF, EEF1A1, EEF2, EFNB2, EHBP1, EHD3, EIF3F, EIF3H, EIF3L, ELMO1, ELMO2, ELOVL4, ELOVL5, ENC1, EPRS1, ERBB4, ESRRG, FABP7, FAM171A1, FAM8A1, FBXO21, FBXO38, FERMT2, FEZ2, FGF9, FGFR2, FH, FKBP4, FLRT2, FNBP1L, FRY, FYN, GABBR2, GAK, GBE1, GCC2, GLUL, GNAI3, GNAL, GNAZ, GNG7, GNPDA1, GPD1L, GPX3, GRB10, GRIA1, GRIA2, GRM3, GUCY1A1, HEBP1, HIF1A, HLA-B, HLA-DRB1, HMGN3, HSD17B4, HSP90AA1, HSPA5, IBTK, ID2, ID4, IDH3A, IDH3B, IFITM3, INPP1, INSIG1, INSR, IPO5, IPO7, IRS2, ITPKB, ITPR1, JAKMIP2, JAM3, KANK1, KAT2B, KATNB1, KCMF1, KCND3, KCNJ4, KCNMA1, KCNMB4, KCNQ2, KIAA0232, KIAA0930, KIF1B, KIFBP, KLHL9, KPNA1, LARGE1, LDB3, LGALS3, LGI1, LHFPL2, LHFPL6, LMBRD1, LPAR1, LRRC47, MAEA, MAGI2, MAN2A1, MAP1B, MAP2K4, MAP3K5, MAP4K4, MAPK1, MAPT, MARF1, MAST3, MAT2A, MAT2B, MBP, MCFD2, ME1, MEIS2, MFN2, MGAT5, MGST3, MICAL2, MICU1, MIEF1, MKNK2, MN1, MOAP1, MPC1, MPDZ, MPPED2, MRPL3, MRPL9, MRPS10, MRTFB, MSRA, MTCH1, MTRR, MTSS1, MVB12B, MX1, MYLK, MYO10, MYT1L, MZT2A, NBEA, NCAM1, NCBP2, NCKAP1, NCOA1, NCOR2, NDN, NDRG1, NDRG4, NDUFA10, NDUFS4, NECAP1, NEFL, NIPA2, NMNAT2, NOSIP, NPTN, NPY, NRCAM, NRIP1, NRXN3, NSF, NTRK2, NUAK1, NUDCD3, NUP50, OLIG2, OPCML, PABPC1, PACSIN2, PAX8, PBX1, PBX3, PCDH17, PCDH8, PCLO, PCMT1, PCP4, PCSK2, PCSK6, PDE10A, PDE2A, PDHX, PDXK, PDZD2, PFKM, PHYH, PID1, PIGG, PIGK, PITPNB, PITRM1, PJA2, PKIA, PLCB1, PLCL2, PLOD2, PODXL, PON2, PPFIA1, PPM1H, PPP2R2A, PPP2R5C, PRDM2, PRKCA, PRRC2B, PRUNE2, PSAP, PSD3, PSMF1, PTBP2, PTDSS1, PTK2, PTPRD, PTPRN2, PTPRO, PTTG1IP, PURA, RAB22A, RAB29, RAB31, RAD23B, RALB, RALYL, RANBP6, RAP1GAP2, RAP2B, RAPGEF2, RASSF2, RBFOX1, RBM25, RBMS1, RBX1, REEP1, RELN, RETREG1, RGS7, RIC8B, RIN2, RIT2, RNF13, ROBO1, RPL26L1, RPL38, RPS6KA2, RPS6KA5, RPS6KC1, RTN1, RYBP, RYR2, SACS, SALL2, SAMD4A, SASH1, SCN3A, SCRN1, SDC2, SEC23A, SEC61G, SEL1L, SEPHS1, SERBP1, SERINC5, SERPINE2, SGK1, SH3BP5, SH3GL2, SH3GL3, SIPA1L1, SLC12A7, SLC1A1, SLC1A3, SLC25A4, SLC38A1, SLC4A4, SLC6A1, SLCO3A1, SLIT3, SMARCA2, SMG7, SMYD3, SNCA, SNRK, SNX27, SORBS1, SORL1, SPAG16, SPARC, SPOCK2, SRGAP3, SRP72, SRPK2, ST18, ST3GAL5, STAM, STK39, STMN1, STMN2, STMN4, STX8, SUGP2, SUZ12, SV2C, SYN2, SYT1, TAC1, TAF7, TATDN2, TBC1D10B, TBC1D22A, TBC1D4, TBC1D9, TCERG1, TCF12, TCF4, TECPR2, TIAM1, TJAP1, TLE1, TLE4, TLN2, TM2D3, TMCO1, TMED5, TMEM14A, TMEM14B, TMEM184B, TMX1, TNPO1, TNS3, TOMM20, TPM1, TRAK2, TRIM2, TRIM9, TRIP12, TSC22D1, TSPYL5, TULP4, TUSC3, TXNL1, UBE2E1, UBP1, UBR4, UFM1, UGT8, USP25, USP46, VAPA, VCAN, VLDLR, VPS41, VTI1B, WAC, WBP1L, WDR11, WDR59, WIPF1, WIPI2, WLS, WWOX, XYLT1, YTHDC2, YTHDF1, ZFAND6, ZFR, ZMIZ1, ZMYND11, ZNF365, ZNF423, ZNF536, ZNF721, ZNHIT6

Column: 12864_2013_7037_MOESM8_ESM.xlsx-Final_overlap-GWE-GWL
Genes (350): AAK1, ABCA1, ACADM, ACTR3, ADAM23, AGPAT5, AK1, AK5, AKR1A1, ALAD, ANGPTL2, ANXA6, AP3S1, APC, ARHGEF4, ARPC2, ARPC5L, ASAH1, ASNSD1, ATIC, ATOX1, ATP5IF1, ATP5MC3, ATP6V0B, ATP6V0E1, ATP6V1G1, BAG5, BCS1L, BIN1, BRD3, BRD8, BRINP1, BZW1, CALM1, CAMLG, CANX, CAP1, CCT7, CD74, CDO1, CHGA, CHMP3, CHN1, CKB, CLASP1, CLINT1, CLTB, CMPK1, CNOT7, COL9A2, COQ10B, COX5B, CSNK1A1, CTNNA1, CTNNA2, CTSB, CXCR4, CYFIP2, CYP46A1, DARS1, DBI, DCTN1, DDX18, DDX24, DDX41, DGUOK, DHCR24, DICER1, DLC1, DMXL1, DNAJB2, DNAJB4, DNAJC6, DNAJC8, DNM1, DPYSL3, DUSP1, DYNC1H1, DYNC1I2, DYSF, EBNA1BP2, ECPAS, EDF1, EEF1B2, EGR1, EIF3I, EIF5, ELAVL4, ELOVL1, ELP1, EML1, EPS15, ERBB4, ETF1, EVL, FAHD2A, FAM13B, FAM53C, FAXDC2, FBXO38, FBXO41, FBXW11, FDFT1, FGF1, FN1, FNBP1, FOXJ3, GAD1, GAPVD1, GCC2, GLRX5, GLS, GM2A, GNG10, GNG5, GNPDA1, GOLGA5, GORASP2, GRIA1, GSN, HARS1, HIBCH, HINT1, HNRNPA0, HNRNPA3, HNRNPAB, HNRNPH1, HPCA, HSD17B4, HSDL2, HSP90AA1, HSPA5, HSPA9, HSPD1, HSPE1, IDH1, IFT25, IK, IMMT, IMP4, INPP1, IPO13, ITGAV, ITPK1, JADE2, JAG2, JAK1, JAKMIP2, JUN, KCMF1, KDM3B, KHDRBS1, KLC1, KLHL3, LANCL1, LAPTM5, LARP1, LARS1, LEPROT, LPAR1, MACF1, MACROH2A1, MAL, MAN2A1, MAP4K4, MAPK9, MARCKSL1, MAT2A, MAT2B, MATR3, MEAF6, MED27, METTL5, MGAT5, MOAP1, MOB4, MSRA, MTMR9, MTUS1, MTX2, MZT2B, NCDN, NCKAP1, NDFIP1, NDUFA2, NDUFA8, NDUFB1, NDUFB3, NDUFS1, NELFB, NFE2L2, NFU1, NHP2, NPM1, NR3C1, NRDC, NREP, OLA1, OLFM1, OSBPL9, PABPC4, PAM, PANK3, PAPOLA, PAX8, PBX3, PCBP1, PCM1, PDE4B, PEF1, PGM1, PHC2, PIGK, PIK3R3, PJA2, PLEKHB2, PLPP3, POLE3, PPP2CA, PPP2R2B, PPP2R5C, PPP6C, PPT1, PRDX1, PRKACB, PSD3, PSMB2, PSMB7, PTGDS, PTP4A2, PTPRF, PUM1, PURA, R3HDM1, RAB14, RAB3GAP1, RABGAP1, RABGGTB, RACK1, RAD23B, RALB, RANBP2, RBBP4, RBM22, RETREG2, RIMS3, RNF103, RNF11, RNF130, RNF14, RNF220, RPA2, RPF1, RPL12, RPL26L1, RPL31, RPL35, RPL37A, RPL7A, RPS14, RPS6KA5, RPS8, RRAGC, SCP2, SEC16A, SEMA4C, SEPTIN10, SEPTIN8, SERBP1, SET, SETD3, SF3B1, SFPQ, SKP1, SLC20A1, SLC25A12, SLC2A1, SLC31A2, SLIT3, SNRNP200, SNRPG, SP3, SPAG16, SPARC, SPOCK1, SPTAN1, SQSTM1, SRP19, SRSF11, SRSF4, SSB, ST3GAL5, STAMBP, STARD7, STAT1, STOM, STXBP1, SUCLG1, SUMO1, SURF1, TAF7, TCERG1, TCF7, TEX261, TGFA, TGOLN2, TIMCC, TLK1, TM2D1, TMED9, TMSB10, TNKS, TNS1, TRAK2, TSC1, TSN, TTC1, TUBA4A, TUBB4B, TUSC3, TXN, TXNDC9, UBE2B, UBE2D2, UBE2E3, UBR7, UNC50, UQCRH, UQCRQ, UROD, USP1, USP33, VDAC1, WARS1, WDR12, WIPF1, WNT6, WWC1, XRCC5, YARS1, YBX1, YTHDC2, YTHDF2, YY1, ZC3H15, ZEB2, ZMPSTE24, ZMYM4, ZNF189, ZNF638
